Paper: PMC12368213
Gene lists read by software from the paper's tables and supplementary files (Rummagene). Names were converted to human gene symbols, whatever the organism studied; row order is not kept.

Column: 41598_2025_11472_MOESM1_ESM.docx-6-Unnamed_0
Genes (17): PSMD1, RPS13, RPS15, RPS16, RPS17, RPS18, RPS19, RPS20, RPS21, RPS23, RPS24, RPS25, RPS26, RPS27, RPS28, RPS29, RPS5
